Paper: PMC12715236
Source: Rummagene, which extracts columns of genes from supplementary tables. Genes are given as human symbols even where the study used another organism, and not in the table's order.

Column: 41598_2025_27839_MOESM3_ESM.xlsx-Genes-ensg
Genes (115): NEGR1, ZNF831, MRAS, HLA-DMA, HLA-B, FTO, HSPA1B, SH2B3, NOL4L, PPT2, AP4B1, MCCD1, LY6G6C, HLA-DMB, SYNGAP1, PTPN22, HLA-C, MAP2K5, LTA, HSPA1L, AGPAT1, NME9, HLA-DQA2, MICA, TSBP1, PBX2, DCLRE1B, LY6G5C, ZBTB12, AIF1, HLA-DRB1, NFKBIL1, RSBN1, DDR1, TMEM116, LST1, TAP1, CUTA, DDAH2, ALDH2, CSNK2B, TAP2, ACE, APOM, CFB, HLA-DOB, C6orf47, LY6G6F, SMAD3, PHF1, NOS3, ATP6V1G2, PSMB9, HLA-DQA1, AAGAB, LY6G5B, EGFL8, SKIC2, VWA7, C2, VARS2, MICB, PSMB8, NELFE, ABHD16A, BRD2, GPSM3, BCL2L15, AGER, NMT1, MSH5, BTNL2, PRRT1, GPANK1, EHMT2, MAD1L1, C4A, ATF6B, SKIDA1, DCAKD, BMAL1, RNF5, DDX39B, TNXB, PLCD3, LSM2, DNAJC1, TM9SF4, PSORS1C2, C4B, PHTF1, CLIC1, PSORS1C1, IER3, IQCH, MPIG6B, KIFC1, LY6G6F-LY6G6D, MAGI3, PRRC2A, HSPA1A, HLA-DRA, WHR1, NOTCH4, FLOT1, BAG6, ATXN2, CCHCR1, HLA-DRB5, FKBPL, HLA-DQB1, CYP21A2, POU5F1, ASXL1, HLA-DQB2

Column: 41598_2025_27839_MOESM3_ESM.xlsx-Genes-symbol; 41598_2025_27839_MOESM3_ESM.xlsx-Genes-HUGO
Genes (115): HLA-DQB1, PRRT1, C4B, MICB, SKIDA1, DDR1, LY6G6C, CYP21A2, KIFC1, FLOT1, CCHCR1, TAP1, LY6G6F, SYNGAP1, LSM2, ATXN2, TM9SF4, AAGAB, HLA-DRB5, DCAKD, IQCH, AIF1, HSPA1A, HSPA1L, AGER, SH2B3, FTO, CFB, VARS2, MRAS, TNXB, PLCD3, HLA-B, HLA-DQA1, TMEM116, MAP2K5, BAG6, MAD1L1, PSMB9, CUTA, MAGI3, ACE, PTPN22, LST1, TSBP1, BRD2, MCCD1, CLIC1, POU5F1, HLA-C, GPANK1, MPIG6B, HLA-DRA, DDX39B, LTA, NME9, DNAJC1, C2, ALDH2, ABHD16A, PRRC2A, HLA-DQB2, PHF1, TAP2, NMT1, RSBN1, LY6G5B, WHR1, APOM, PSG1, ATP6V1G2, LY6G5C, PBX2, PHTF1, CSNK2B, HLA-DMB, HLA-DOB, HSPA1B, SKIC2, VWA7, MSH5, C6orf47, GPSM3, PPT2, NEGR1, EGFL8, HLA-DQA2, IER3, DCLRE1B, NOTCH4, HLA-DRB1, BCL2L15, RNF5, C4A, SMAD3, AGPAT1, AP4B1, NELFE, ASXL1, HLA-DMA, NOL4L, ATF6B, BTNL2, NFKBIL1, PSORS1C2, MICA, NOS3, ZNF831, FKBPL, PSMB8, ZBTB12, DDAH2, EHMT2, BMAL1, PSORS1C1
